Paper: PMC13754731
Gene lists read by software from the paper's tables and supplementary files (Rummagene). Names were converted to human gene symbols, whatever the organism studied; row order is not kept.

Column: Table1.xlsx-Table_S2-Table_S2_DEGs_identified_in_MergeCohort
Genes (613): A2M, ABCC9, ACACB, ACADSB, ACKR1, ACSL4, ACSM1, ACTA2, ADAM19, ADAMTS1, ADAMTS10, ADAMTS2, ADAMTSL2, ADCY1, ADCYAP1R1, ADGRA2, ADGRG1, ADGRV1, ADRA1A, ADRA2A, AEBP1, AEN, AGRN, AIF1L, AKR1B10, AKR1D1, ALDH1A3, ALDH3A1, ANKRD1, ANKRD29, ANTXR1, ANXA1, ANXA13, ANXA2, ANXA3, AP1M2, APCDD1, APOD, AQP1, ARID5B, ARRDC2, ARRDC3, ASPG, ASPN, AVPR1A, B3GNT3, B3GNT5, BACE2, BAMBI, BAX, BCHE, BCL2, BDKRB2, BEX2, BHLHE22, BICC1, BIRC3, BTG2, C12orf75, C1QTNF5, C1orf116, C1orf198, C7, CA12, CACNA1C, CACNA1H, CACNA2D1, CADM2, CAPG, CAPN2, CAPN6, CARMIL3, CAT, CAV2, CAVIN1, CAVIN3, CCDC146, CCDC3, CCDC80, CCL19, CCL2, CCL20, CCL21, CCND1, CD2, CD200, CD248, CD34, CD59, CD5L, CDH11, CDH6, CDKN1A, CDKN2A, CES3, CETP, CFAP221, CFP, CFTR, CH25H, CHEK2, CHI3L1, CHRDL1, CHRDL2, CHST4, CHST9, CITED4, CKB, CLDN10, CLDN11, CLDN4, CLDN7, CLEC11A, CLEC14A, CLEC1B, CLEC4G, CLEC4M, CLGN, CLIC5, CLIC6, CLIP4, CLSTN2, CNDP1, CNKSR1, CNKSR2, COL14A1, COL15A1, COL16A1, COL1A1, COL1A2, COL3A1, COL4A1, COL4A2, COL4A3, COL4A4, COL5A1, COL5A3, COL8A2, CPXM1, CPXM2, CPZ, CRHBP, CRIM1, CRIP1, CRISPLD2, CRYAB, CTNNA3, CTSK, CUX2, CXCL1, CXCL10, CXCL6, CXCL8, CXCL9, CXCR4, CYBRD1, CYGB, CYP1A2, CYP2C19, CYP2E1, CYP3A7, CYS1, DACT1, DBN1, DBNDD1, DCDC2, DCN, DDB2, DEFB1, DERL3, DGAT2, DHRS2, DKK3, DMKN, DNASE1L3, DOK6, DPT, DPYSL3, DRD1, DTNA, DUSP8, EDA2R, EDIL3, EFEMP1, EFHD1, EGFLAM, EGR1, EHD3, EHF, EIF1AY, ELF3, ELOVL7, EMP1, ENPP2, ENPP3, ENPP5, EPCAM, EPHA2, EPHA3, EPS8L1, ERICH5, ESPNL, ESRP1, EVC, F13A1, F2RL1, F2RL2, F3, FAM151A, FAM169A, FAM3B, FAP, FAT1, FBLIM1, FBLN1, FBLN2, FBLN5, FBN1, FCN2, FCN3, FGF14, FGL1, FHL2, FILIP1L, FITM1, FLNA, FLNC, FLRT2, FMO2, FMOD, FNDC1, FOLH1, FOS, FRMD6, FRZB, FSTL1, FSTL3, FXYD2, GABRB3, GABRE, GALK1, GALNT15, GCK, GCNT4, GDF15, GEM, GFPT2, GFRA1, GGT5, GHR, GJA1, GLIS2, GLP2R, GLS, GNMT, GOLGA6A, GOLGA6B, GOLM1, GPAM, GPC3, GPC4, GPR176, GPRC5B, GPX2, GPX3, GPX8, GRHL2, GSN, GSTA2, GSTP1, HEPH, HEYL, HKDC1, HMGCR, HOMER2, HSD17B14, HSPA2, HSPB6, HSPB8, HYDIN, ID1, ID4, IER3, IER5, IGFALS, IGFBP1, IGFBP2, IGFBP6, IGFBP7, IGLL5, IGSF3, IL13RA2, IL32, IL34, IL6R, INMT, ISLR, ITGA3, ITGAV, ITGB6, ITGB8, ITGBL1, ITIH5, JAG1, JAG2, JCHAIN, JUN, JUNB, KANK4, KCNAB2, KCNJ16, KCNJ3, KCNN2, KCNN3, KCNS3, KCTD12, KDELR3, KDM5D, KDM8, KDR, KLHL29, KRT19, KRT23, KRT7, LAMA2, LAMC2, LAMC3, LAYN, LBH, LCN2, LDHC, LEPR, LGALS3, LGALS4, LGR6, LIF, LIPC, LMCD1, LMOD1, LOXL1, LOXL4, LRCOL1, LRRC1, LRRC19, LRRC32, LRRC55, LTBP2, LUM, LXN, LYVE1, MAFK, MAP1A, MAP1B, MARCO, MCAM, MDFI, MDK, MEX3B, MFAP2, MFAP4, MFGE8, MGP, MICALL2, MME, MMP19, MMP2, MMP7, MOXD1, MROH2A, MROH7, MSC, MSRB3, MT1F, MT1H, MTHFD2, MTMR11, MUC6, MXRA8, MYC, MYH11, MYL9, MYOF, MYOM1, MZB1, NALCN, NCAM2, NES, NEU4, NEURL3, NFASC, NIPAL2, NNMT, NOTCH3, NPNT, NPTX2, NRG1, NRSN2, NRXN2, NTN4, NTRK2, NTS, OAT, OIT3, OSBPL6, OSMR, P4HA1, PALLD, PAPPA, PAPPA2, PAQR4, PAQR5, PARM1, PCOLCE2, PDE1A, PDGFA, PDGFD, PDGFRA, PDLIM3, PDZK1IP1, PEG10, PERP, PFKP, PHLDA1, PHLDA3, PITPNM3, PKHD1, PLA2G2A, PLA2G5, PLAT, PLAU, PLCB4, PLCH2, PLCXD3, PLEKHB1, PLIN1, PLP2, PLPP2, PLPP4, PLVAP, PMEPA1, PMP22, PNPLA3, PODN, PODXL, POF1B, POSTN, PPP1R1A, PPP1R3C, PRAMEF10, PRELP, PROM1, PTGDS, PTGIS, PTPN14, PTPRCAP, QSOX1, RAB25, RAB3B, RAPGEFL1, RAPH1, RASD1, RASL11B, RASSF3, RBP7, RCAN2, RELN, RERGL, RGCC, RGS4, RHBDF1, RHOC, RNASE1, RND2, ROBO1, ROR2, RORC, RPS27L, RRAD, RTL8C, RTTN, S100A11, S100A13, S100A4, S100A6, SAA1, SAA2, SACK1F, SAMD11, SCML4, SCN7A, SCRN1, SCTR, SDCBP2, SEC14L3, SEC14L4, SELENOM, SEMA3B, SEMA3E, SEMA3G, SERPINE2, SFRP4, SFRP5, SGCD, SHBG, SIK1, SLC12A2, SLC16A10, SLC1A7, SLC22A15, SLC25A18, SLC38A1, SLC38A2, SLC44A3, SLC47A1, SLC51B, SLC5A1, SLC5A12, SLC6A19, SLCO1B3, SLCO2A1, SLFN13, SLIT3, SLITRK3, SLITRK6, SLPI, SMIM24, SMOC2, SNAP25, SOCS3, SOD3, SORD, SOX4, SOX9, SPARCL1, SPATA18, SPHK1, SPINT1, SPINT2, SPP1, SPSB1, SRPX, SRPX2, SSPN, ST14, ST3GAL1, STAB2, STC1, STMN2, STMN3, SULT1C2, SULT1E1, SUSD2, SVEP1, SYPL2, SYT1, SYT13, TACSTD2, TAGLN, TAX1BP3, TBX3, TC2N, TCEAL9, TESC, TGFB2, TGFB3, THBS1, THBS2, THRSP, THY1, TIMD4, TIMP1, TM4SF1, TMC4, TMEM178B, TMEM200A, TMEM92, TMPRSS3, TMSB10, TNFRSF12A, TNFRSF21, TNFSF14, TPM1, TPM2, TPPP3, TRHDE, TRIM55, TRIM9, TRNP1, TRPC5, TRPV6, TSPAN8, TSPO, TTC9, TUSC3, UBD, UGT1A7, UGT2A1, UNC5B, USH1C, USH2A, VAMP5, VCAN, VEGFC, VEPH1, VIM, VSIG2, VTCN1, VWF, WFDC2, WNK2, WNT4, ZFP36, ZMAT3

Column: Table1.xlsx-Table_S7-Table_S7_DEGs_in_MASH_with_advanced_fibrosis_identified_by_Robust_Rank_Aggregation_RRA
Genes (102): ACKR1, ADCYAP1R1, ADRA2A, AEBP1, AKR1B10, AP1M2, AQP1, B3GNT3, BDKRB2, BHLHE22, BICC1, C7, CADM2, CAPN6, CCL19, CCL20, CCL21, CDH6, CH25H, CLCF1, CLIC6, CLSTN2, COL15A1, CXCL1, CXCL6, CXCL8, CYP2C19, DCDC2, DOK6, EDA2R, EFEMP1, EPCAM, EPHA3, EPS8L1, ESPNL, F3, FAM151A, FAM3B, FAP, FNDC1, FOXC1, FXYD2, GCK, GPC3, ID4, IER3, ITGB8, ITGBL1, KRT23, KRT7, LAMC2, LEF1, LIF, LOXL1, LOXL4, LTBP2, MAP1B, MEX3B, MFAP2, MMP7, MOXD1, MROH2A, MUC6, NCAM2, NETO2, NKD2, NLRP6, NPTX2, PADI1, PAPPA, PDZK1IP1, PLEKHB1, PLPP2, PLVAP, PMEPA1, RAB25, RGCC, RGS4, SFRP5, SLC22A15, SLCO2A1, SMOC2, SOX4, SOX9, SPINT1, STC1, STMN2, SULT1C2, SYT13, TACSTD2, TAGLN, TENM3, TESC, THY1, TMEM200A, TMPRSS3, TPSG1, TRHDE, USH1C, VTCN1, VWF, WFDC2

Column: Table1.xlsx-Table_S8-Table_S8_Genes_overlapped_between_RRA-identified_DEGs_DEGs_observed_in_MergeCohort_and_genes_in_the_crucial_WGCNA_modules
Genes (74): ADRA2A, AEBP1, AKR1B10, AP1M2, AQP1, B3GNT3, BDKRB2, BHLHE22, BICC1, C7, CAPN6, CCL19, CCL20, CCL21, CDH6, CH25H, CLIC6, CLSTN2, COL15A1, CXCL1, CXCL6, CXCL8, DCDC2, EFEMP1, EPCAM, EPHA3, F3, FAM3B, FAP, FNDC1, FXYD2, GPC3, ID4, ITGB8, ITGBL1, KRT23, KRT7, LAMC2, LIF, LOXL1, LOXL4, LTBP2, MAP1B, MFAP2, MMP7, MOXD1, MUC6, PAPPA, PDZK1IP1, PLEKHB1, PLPP2, PLVAP, PMEPA1, RAB25, RGCC, RGS4, SFRP5, SLCO2A1, SMOC2, SOX4, SOX9, SPINT1, STC1, STMN2, SYT13, TACSTD2, TAGLN, TESC, THY1, TMEM200A, TMPRSS3, USH1C, VTCN1, VWF

Column: Table1.xlsx-Table_S11-Table_S11_Canonical_marker_genes_for_cell_type_annotations_in_snRNA-seq_data_analysis
Genes (17): ACSM2A, ADH4, AFM, ALB, APOB, APOC1, ASGR1, C3, CYP3A4, CYP3A7, FGB, FYB2, GHR, HPX, PLG, TENM2, TFR2

Column: Table1.xlsx-Table_S11-Unnamed_1
Genes (14): ANXA4, AQP1, BICC1, CFTR, CHST4, CLDN10, CTNND2, DCDC2, IFT27, KRT19, KRT7, PKHD1, SLC5A1, SOX9

Column: Table1.xlsx-Table_S11-Unnamed_2
Genes (10): ADAMTS2, ADAMTSL1, ADAMTSL2, CCBE1, COL3A1, DCN, HGF, LAMA2, PRKG1, PTH1R

Column: Table1.xlsx-Table_S11-Unnamed_3
Genes (12): BMPER, CLEC4G, EGFL7, FCN2, FCN3, FLT1, KDR, OIT3, PTPRB, ST6GALNAC3, STAB2, TEK

Column: Table1.xlsx-Table_S11-Unnamed_4
Genes (7): BCL11B, CD2, CD247, CD96, IL7R, PTPRC, THEMIS

Column: Table1.xlsx-Table_S11-Unnamed_5
Genes (6): CD163, CD5L, GAS7, MARCO, MSR1, NDST3

Column: Table1.xlsx-Table_S11-Unnamed_8
Genes (5): BANK1, EBF1, FCRL5, MS4A1, PAX5

Column: Table1.xlsx-Table_S12-Unnamed_3
Genes (144): A2M, AACS, ABCG8, ABI3BP, ACOT13, ACOX3, ANXA10, AP3M1, APBA1, ARHGEF16, ATP5PO, BCL7B, BRI3BP, BTBD6, CALM3, CALN1, CCHCR1, CCNJL, CDK5RAP1, CEP72, CFAP221, CFAP410, CHDH, CLK4, CPXM2, CTSC, CYGB, CYP2C19, CYP3A43, CYP4X1, CYP7A1, DGKG, DOCK3, EEF1AKMT1, EGLN3, FADS1, FAM161A, FAM222A, FETUB, GAS6, GLIS2, GLS2, GMPPA, GPC5, GPR176, GRAMD4, GRIK2, GTPBP4, H6PD, HERC6, HKDC1, ICAM1, ID4, IGFBP3, IQCM, IRF7, ITPA, KIF20B, KLC4, KLHL15, KMO, LAMTOR3, LDLR, LEKR1, LGR6, LIG1, LSM5, MCRIP1, MCRIP2, MET, MRC2, MRS2, MTCL1, MTUS2, MX1, MYRF, NBEAL2, NFASC, NKD1, NME4, NOL4, NREP, OLFM2, OTUD7A, PARP2, PCBP3, PCGF6, PCK1, PDE4A, PEAR1, PIK3R3, PLIN2, PLK2, PRCP, PRPF4, PTCD2, PTN, PYROXD2, RAB11FIP1, RAMP3, RHBDL3, RTF2, SAMD11, SCLY, SCO2, SDK2, SESN2, SGCB, SIGMAR1, SLC16A12, SLC37A4, SLC45A3, SMC3, SNX30, SPRYD4, STK17A, STXBP6, SUGT1, TAF6L, TAF8, TCEAL4, TFAM, THEMIS, TLCD2, TMEM132C, TMEM150A, TMEM167A, TMEM71, TMSB10, TOX2, TRIM55, TRPC5, TSLIG3A, TSNARE1, TXNDC15, VWDE, WDPCP, YWHAG, ZMAT3, ZNF232, ZNF276, ZNF347, ZNF665, ZNG1B

Column: Table1.xlsx-Table_S17-Unnamed_3
Genes (317): A2M, ACAP1, ACSM1, ADAMTS9, ADCY4, ADCY7, AGAP2, AKR1C2, ALOX5AP, APOLD1, AQP8, ARHGAP10, ARHGAP15, ARHGAP9, ARHGDIB, ARHGEF19, ATP2A3, B3GAT1, B3GNT3, BACE2, BCL11B, BICDL2, BIN2, BMAL2, BSPRY, C2orf81, C6orf132, CAPN13, CARD11, CARD6, CATSPERB, CCL3, CCL4, CCND2, CCR2, CD2, CD247, CD3E, CD3G, CD52, CD53, CD6, CDC20, CDHR1, CEACAM16, CEACAM20, CELF2, CELSR2, CENPF, CFAP91, CIMIP6, CLDN23, CLEC1A, CLEC2D, CLEC4F, CLEC4M, CLIC3, CLSTN2, CNGA4, CNKSR1, CNKSR2, COL11A2, COL7A1, CORO1A, CSF3R, CTSW, CYP2C19, CYP3A7, CYTH4, CYTIP, DGKA, DNALI1, DOK6, DPEP2, DPPA4, DSCAML1, DTNA, E2F1, ECM1, EFHD1, EFNB2, EGFL7, EHD3, EHF, ELOVL7, ENPP3, EOMES, EPB41L1, EPB41L4A, EPCAM, EPHA4, ESPNL, ESRRG, EVC, EVC2, EXD1, EXOC3L1, FA2H, FAM169A, FAM3B, FAP, FCRL3, FGF11, FGF13, FGF2, FGR, FIGNL2, FKBPL, FLNA, FMNL1, FMO2, FREM2, FSHR, FXYD5, GABBR1, GABRA5, GABRB1, GABRG3, GALNT7, GALR3, GBGT1, GDF5, GIMAP4, GINS3, GLA, GMFG, GNB4, GNLY, GPC3, GPM6A, GPNMB, GPSM1, GPSM3, GRAP2, GRHL2, GRIN2A, GSTT2B, GUCY1A1, GZMA, GZMM, H2BC11, H3C6, HCST, HECW2, HJURP, HLA-C, HLA-DMB, HSD17B14, HSPA6, HYDIN, ICAM3, IFI27, IGF1R, IKZF1, IKZF3, IL1R2, IL2RG, IL7R, ILDR1, INSC, IRGM, IRX6, JAK3, KCNAB2, KCNH7, KCNJ16, KLRF1, KLRK1, LAIR1, LCK, LDHC, LGALS9, LGI1, LILRB2, LILRB5, LIMD2, LRFN5, LRRC1, LTB, LY6G5C, LYSET, MATK, MCOLN2, MCTP2, MEX3A, MOBP, MPPED1, MROH6, MROH9, MTUS2, MYO1F, MYO1G, MZB1, NAV3, NBEAL2, NCF4, NCR3, NFASC, NKG7, NME5, NOS2, NPDC1, NPNT, NXF3, P2RX5, P3H3, PAQR5, PARM1, PARVG, PCYT1B, PELI2, PIK3CD, PIK3R5, PIM2, PIP4P2, PLAGL1, PLCB1, PLCH2, PLCXD3, PLEKHG4, PLEKHO1, PLIN2, PLXDC2, PPM1M, PRDM6, PRF1, PROM1, PRR15L, PRSS3, PTPN20, PUSL1, PYCR1, PYROXD2, PZP, RAB3IL1, RAC2, RAI2, RASAL3, RASSF1, RBP7, RCAN2, RIMBP2, RNF166, RNF212, ROR1, RSPO4, S100A4, S1PR3, SACK1E, SACK1F, SAMD3, SASH3, SAXO5, SCGB3A1, SEMA6D, SEPTIN1, SERTM2, SEZ6L2, SH2D3A, SHISA4, SIGLEC1, SLAMF7, SLC16A5, SLC18A2, SLC22A17, SLC2A14, SLC2A5, SLC38A8, SLFN12L, SORT1, SOX9, SPINT2, SPOCK2, SPSB1, STAB2, STK32B, SYTL1, SYTL5, TAFA5, TAGAP, TASL, TBC1D10C, TBC1D30, TCIRG1, THEMIS2, TIMD4, TMC6, TMC8, TMEM150B, TMEM191C, TMIGD2, TNF, TNFRSF11B, TNFRSF21, TNFRSF25, TNN, TRABD2A, TREH, TRERF1, TRHDE, TRIM55, TSPAN32, TUBA1A, UBE2QL1, UNC5B, USP6, VIPR2, VWA3B, YPEL3, ZBP1, ZFP3, ZNF135, ZNF683, ZNF714, ZNF727, ZNF804A, ZNF831
